Paper: PMC11840074 (part 2 of 3)
Gene lists read by software from the paper's tables and supplementary files (Rummagene). Names were converted to human gene symbols, whatever the organism studied; row order is not kept.

Column: 41467_2025_56848_MOESM6_ESM.xlsx-Sheet1-Data_S3_List_of_differential_alternative_splicing_exons_in_Aymara
Genes (1849): AAAS, AAMP, ABCA1, ABCD4, ABCF3, ABCG1, ABHD10, ABHD17A, ABHD2, ABHD4, ABHD5, ABI2, ABLIM1, ABTB1, ACAA1, ACAD8, ACADVL, ACER3, ACIN1, ACOT8, ACSL1, ACSL3, ACSL4, ACTR10, ACTR3, ACTR6, ADA, ADAM15, ADAM19, ADAM9, ADAP2, ADAT1, ADCY4, ADD1, ADGRE2, ADGRE5, ADGRG3, ADIPOR2, ADNP, ADNP2, ADPGK, ADRM1, AFF1, AFG2B, AFTPH, AGO1, AGO2, AGO4, AHCTF1, AKAP11, AKAP13, AKAP8L, AKAP9, AKR1B1, AKT2, ALAS1, ALDH9A1, ALDOA, ALPK1, AMBRA1, AMPD2, ANAPC10, ANAPC11, ANKIB1, ANKRD13A, ANKRD13C, ANKRD13D, ANKRD36B, ANKRD36C, ANKRD42, ANKRD52, ANKS1A, ANKZF1, ANPEP, ANTXR2, ANXA2, ANXA7, AP1G1, AP1G2, AP2M1, AP3D1, AP5Z1, APEH, APEX1, APMAP, APOL1, APOL3, APP, APPL2, APTX, ARAP1, ARAP2, ARAP3, AREL1, ARFGAP2, ARFGEF2, ARFIP1, ARHGAP12, ARHGAP25, ARHGAP26, ARHGDIA, ARHGEF18, ARHGEF3, ARHGEF40, ARHGEF7, ARID1B, ARID3B, ARID4A, ARID5A, ARID5B, ARIH1, ARIH2, ARL16, ARL4A, ARMH3, ARPC3, ARRDC1, ARRDC3, ARRDC4, ASNS, ATAD2, ATF7-NPFF, ATG13, ATG16L1, ATG16L2, ATG2A, ATG2B, ATG4D, ATG7, ATG9A, ATOSA, ATOSB, ATP11A, ATP13A1, ATP13A3, ATP2C1, ATP5F1A, ATP5PB, ATP6V0A1, ATP6V1B2, ATP6V1D, ATP6V1H, ATP9B, ATPAF2, ATRIP, ATXN2, ATXN2L, AUP1, AZIN1, B4GALT4, BACC1, BACH2, BANP, BAP1, BAZ2A, BBS2, BBX, BCKDHA, BCKDK, BCLAF1, BCR, BECN1, BEST1, BEX4, BIN3, BIRC6, BLOC1S6, BLTP1, BLTP2, BMAL1, BMF, BMI1, BNIP1, BOD1, BPTF, BRAP, BRAT1, BRD10, BRD9, BRPF1, BSDC1, BTAF1, BTG3, BTRC, C19orf38, C1RL, C1orf35, C1orf52, C22orf39, C2CD5, C8orf76, CA4, CALCOCO1, CAMTA2, CAPRIN1, CARD19, CARS1, CARS2, CASC3, CASK, CASP2, CASP8, CAST, CBLB, CCAR2, CCDC134, CCDC142, CCDC159, CCDC174, CCDC57, CCDC66, CCDC88B, CCDC88C, CCM2, CCNDBP1, CCNG1, CCNK, CCNL1, CCNT2, CCSAP, CCT2, CD164, CD247, CD28, CD3E, CD46, CD47, CD53, CD55, CD58, CD63, CD82, CD83, CDC123, CDC14A, CDC16, CDC27, CDC37, CDC42SE1, CDK11A, CDK16, CDK17, CDK19, CDK5RAP2, CDS2, CELF1, CELF2, CEMIP2, CENPC, CENPX, CEP128, CEP135, CEP164, CEP250, CEP350, CEP97, CERS2, CERS4, CERS5, CFAP20, CFAP298, CFAP410, CFAP45, CFP, CHCHD7, CHD1, CHD4, CHD6, CHD7, CHFR, CHMP1A, CHTOP, CHUK, CIAO1, CIC, CIZ1, CLASP1, CLASP2, CLCC1, CLDND1, CLEC12A, CLEC16A, CLEC2D, CLEC7A, CLK1, CLK4, CLN3, CLTC, CMC2, CMTM5, CNBP, CNOT1, CNOT4, CNOT6, CNOT8, CNOT9, CNPPD1, CNPY4, CNTNAP3, CNTRL, CNTROB, COG1, COG5, COIL, COL6A2, COMMD2, COMMD3, COMMD7, COMTD1, COP1, COPB2, COPG1, COPS5, COQ8A, CORO7-PAM16, COX20, CPD, CPEB2, CPNE1, CPSF7, CPT1B, CRACR2A, CRBN, CRCP, CREBRF, CREM, CRNKL1, CRTC2, CRTC3, CRY1, CRY2, CSAD, CSE1L, CSF1, CSF2RA, CSGALNACT1, CSNK1D, CTBP2, CTC1, CTDP1, CTNNB1, CTU2, CUL2, CUL3, CUL5, CXorf38, CXorf65, CYB5D1, CYP20A1, CYRIA, CYRIB, CYTH1, CYTH4, DALRD3, DAPK2, DBF4, DCAF11, DCAF13, DCAF15, DCAF17, DCAF8, DCLRE1C, DCP2, DCUN1D4, DDB1, DDB2, DDHD1, DDIT3, DDX17, DDX19A, DDX21, DDX27, DDX39A, DDX3X, DDX41, DDX42, DDX46, DDX47, DDX54, DDX55, DDX60L, DECR1, DEDD2, DEF8, DENND1A, DENND1C, DENND3, DENND4B, DENND4C, DENND5A, DENND6A, DEPDC5, DERL2, DGKA, DGKZ, DHPS, DHRS1, DHRS12, DHX29, DHX36, DHX37, DHX40, DHX57, DIABLO, DIP2B, DIS3L2, DLD, DLG1, DLST, DMTF1, DMXL1, DMXL2, DNAJA1, DNAJA3, DNAJC13, DNAJC2, DNAJC27, DNAJC8, DNAL1, DNM2, DNMT1, DNMT3A, DOCK11, DOCK2, DOCK5, DOCK8, DOK2, DOP1A, DOP1B, DORIP1, DPEP2, DPF2, DPP4, DPP8, DRG1, DRG2, DROSHA, DUS3L, DUSP22, DYNC1I2, DYSF, DZIP3, ECD, ECHDC1, ECI2, EDEM1, EDEM2, EDRF1, EFEMP2, EFL1, EFR3A, EFTUD2, EGLN2, EHD1, EI24, EIF1, EIF2AK3, EIF2B5, EIF2S2, EIF3B, EIF3I, EIF3M, EIF4E, EIF4E2, EIF4G1, EIF5, ELAC2, ELMO2, ELMOD3, ELP1, ELP2, EML4, EMSY, ENTPD7, ENTR1, EP300, EPB41, EPC1, EPG5, EPN2, ERAP2, ERBIN, ERN1, ERO1B, ERVK3-1, ESCO1, ESYT2, ETF1, ETFA, ETNK1, EWSR1, EXOC3, EXOC3L1, EXOC7, EXOSC10, EXT2, EZH2, FADS3, FAM120A, FAM120B, FAM133B, FAM135A, FAM193B, FAM219B, FAM234A, FAM8A1, FAM91A1, FANCA, FAR1, FAS, FASTK, FASTKD1, FBXL20, FBXL5, FBXO21, FBXO22, FBXO3, FBXO7, FCHO1, FCHSD1, FCHSD2, FCRL1, FECH, FES, FGD3, FGGY, FGR, FHIP1B, FHOD1, FLII, FMNL1, FNDC3A, FNDC3B, FNTA, FOCAD, FPGS, FRY, FRYL, FTH1, FUBP1, FUS, FXR1, FYB1, FYCO1, FZR1, G3BP1, G3BP2, GABPB2, GAK, GALE, GALNT10, GALNT11, GALNT7, GAPDH, GAPVD1, GARS1, GBF1, GBP2, GBP3, GBP5, GCC2, GCDH, GCN1, GET1, GET4, GFM1, GFM2, GGA2, GHRL, GINM1, GIPC1, GIT2, GK, GLE1, GLOD4, GLT1D1, GLYCTK, GLYR1, GMNN, GMPR2, GNB1, GNE, GNL3, GOLGA4, GOLGB1, GOLT1B, GORASP1, GPA33, GPAT4, GPBP1, GPR141, GPR155, GPS1, GRAMD1A, GRB10, GRHPR, GRK6, GSK3B, GTF2F1, GTF2H1, GTF2H2C, GTF3C1, GUCD1, GUF1, GUSB, GZF1, HAL, HARS2, HAT1, HAUS2, HBEGF, HBP1, HCFC1R1, HDAC10, HDAC5, HDAC7, HEATR3, HERC1, HERC3, HERC4, HERC5, HEXD, HGSNAT, HIP1R, HIPK1, HIPK2, HIPK3, HK1, HK2, HLA-B, HM13, HMBS, HMG20B, HMGB1, HMGCS1, HMGN1, HMGXB4, HNRNPC, HNRNPH1, HNRNPH3, HNRNPM, HPS1, HPS4, HPS5, HSD17B4, HSH2D, HSP90AB1, HSP90B1, HSPA14, HSPA9, HSPH1, HTT, HYCC2, IARS1, ICMT, IDH3A, IDI1, IFI44L, IFNGR1, IFRD1, IFT122, IGF1R, IGF2R, IKZF1, IKZF2, IL17RA, IL18RAP, IL1B, IL4R, IL6R, IL7R, ILF2, ILF3, ILK, ILKAP, IMMT, IMP4, IMPA1, ING4, INPP5K, INSIG1, INTS1, IPCEF1, IPO8, IPPK, IQCB1, IQCE, IQGAP2, IRAG2, IRAK4, IRF1, IRF3, IRF9, ISCU, ISG20, IST1, ISYNA1, ITFG2, ITGA5, ITGA6, ITGAL, ITGAX, ITGB1, ITGB2, ITGB3BP, ITGB7, ITIH4, ITPRID2, ITSN2, IVNS1ABP, JAML, JARID2, JKAMP, JMJD1C, JMJD7-PLA2G4B, JMJD8, KANSL1L, KANSL3, KAT6A, KAT6B, KAT7, KBTBD2, KCNJ15, KCTD20, KDM1B, KDM2A, KDM3A, KDM4C, KDM5B, KDM6A, KDM6B, KDM7A, KHDC4, KHDRBS1, KIAA0319L, KIAA1191, KIAA1328, KIF13B, KIF1B, KIF20B, KIF21B, KIF22, KIF5B, KIN, KLF6, KLHDC2, KLHDC4, KLHL2, KLHL21, KLHL8, KMT2C, KMT2D, KMT5C, KPNB1, KSR1, KTN1, LAMP1, LAMP2, LAMTOR3, LAMTOR5, LARP1B, LARP4, LBR, LCP2, LDAF1, LDLR, LEMD2, LETMD1, LGALS3BP, LIMK2, LIPN, LLGL2, LMBR1L, LMO2, LOC400499, LONP1, LPAR2, LPCAT4, LPIN2, LPP, LRBA, LRCH3, LRCH4, LRIG1, LRPPRC, LRRC40, LRRC41, LRRC57, LRRFIP1, LRRFIP2, LRRK1, LRRK2, LRSAM1, LRWD1, LSP1, LSR, LTBP4, LTN1, LUC7L, LUC7L3, LYPLA1, LYRM1, LYST, LZTFL1, M6PR, MACF1, MADD, MAEA, MAF1, MAN2A2, MAN2B1, MANBA, MAP2K1, MAP2K3, MAP2K7, MAP3K1, MAP3K4, MAP4K4, MAP7D1, MAPK12, MAPKBP1, MARCHF6, MARCHF7, MARF1, MARS1, MAST3, MASTL, MAT2A, MATR3, MAVS, MBD1, MBD4, MBD6, MBOAT2, MBP, MBTPS1, MCCC1, MCEMP1, MCL1, MCM6, MCM9, MCOLN1, MCRS1, MDN1, MED12, MED17, MED23, MED25, MED30, MED6, MEGF6, MEI1, METTL14, METTL17, METTL22, METTL25B, METTL26, METTL3, MFAP3L, MFF, MFN1, MGA, MGAT5, MIB1, MIB2, MICAL1, MICAL2, MICU2, MIDN, MIER1, MIGA2, MINDY1, MINK1, MKNK2, MKRN1, MLH1, MLKL, MLLT10, MLXIP, MMS19, MNMIP1, MOB3A, MOB4, MON2, MOV10, MPDU1, MPHOSPH9, MPI, MPPE1, MPRIP, MR1, MRM3, MRNIP, MRPL20, MRPL47, MRPL52, MRPL55, MRPS18A, MRPS22, MTCH1, MTDH, MTERF4, MTG1, MTMR10, MTMR12, MTMR14, MTMR2, MTMR3, MTO1, MTOR, MTR, MX2, MYCBP2, MYNN, MYO15B, MYO1F, MYO9A, MYO9B, N4BP1, N4BP2, N4BP2L2, NAA20, NAA25, NAA35, NABP1, NAGK, NAMPT, NAP1L4, NAPRT, NARF, NARS1, NARS2, NAT9, NBAS, NBN, NBR1, NCAPD3, NCF2, NCF4, NCOA1, NCOA2, NCOA5, NCOR1, NCOR2, NDC1, NDE1, NDEL1, NDUFA10, NDUFA7, NDUFAF6, NDUFAF7, NDUFS3, NDUFV1, NECAP2, NEDD1, NEK7, NELFCD, NEMF, NEURL4, NFATC2, NFE2, NFKB1, NFKB2, NFKBID, NFKBIZ, NFRKB, NFYC, NGDN, NGLY1, NIN, NINJ1, NIPBL, NKG7, NKTR, NLRC5, NLRP1, NME6, NME8, NOC2L, NOL10, NOL4L, NOL8, NOL9, NONO, NOP16, NOP58, NOSIP, NPAT, NPEPPS, NPRL2, NR1D2, NR2C1, NR4A2, NR4A3, NRDE2, NSD1, NSD2, NSMAF, NSMF, NSUN2, NT5C, NT5C2, NTMT1, NUB1, NUBP1, NUDT5, NUP133, NUP153, NUP155, NUP160, NUP188, NUP50, NUP54, NUP58, NUP85, NUP88, NUP98, NUSAP1, NXF1, OASL, OCIAD2, ODF2L, OFD1, OGA, OGDH, OGT, OPA1, OPRL1, OPTN, ORC2, ORC3, OSBP, OSBPL3, OSBPL8, OSBPL9, OSGEP, OTUB1, OTUD3, OTUD6B, OXR1, P4HA1, PABPC1L, PACRGL, PACSIN2, PAF1, PAFAH1B1, PAFAH2, PAK1, PAN2, PANK4, PAQR3, PAQR6, PARK7, PARP14, PARP8, PATL2, PAXBP1, PBRM1, PCID2, PCIF1, PCM1, PCMT1, PCNP, PCNX1, PCNX2, PCNX3, PCSK7, PCYT1A, PDCD10, PDE7A, PDHA1, PDHB, PDLIM7, PDPR, PDS5B, PDSS1, PDXDC1, PDXK, PDZD11, PEDS1, PELI1, PER1, PEX1, PEX14, PEX3, PFDN1, PFDN5, PFKFB3, PGD, PHF10, PHF11, PHF12, PHF14, PHF20, PHF20L1, PHF3, PHIP, PHKG2, PHTF2, PHYKPL, PI4KA, PI4KB, PIBF1, PICALM, PIGO, PIGQ, PIK3AP1, PIK3C2A, PIK3R5, PIKFYVE, PIN4, PINK1, PIP4P1, PIP5K1A, PISD, PITPNM1, PKD2, PKN2, PLAC8, PLB1, PLCD1, PLCG1, PLCG2, PLEKHM2, PLEKHO2, PLK3, PLPP5, PLRG1, PLXNC1, PMM1, PMM2, PMPCA, PMPCB, PNISR, PNP, PNPLA2, PNPLA8, POC1B, POC5, POFUT2, POGLUT1, POGZ, POLB, POLD1, POLDIP3, POLG, POLK, POLL, POLM, POLR1B, POLR2A, POLR2B, POLR3D, POMP, POMZP3, POU2F1, PPA2, PPFIBP2, PPHLN1, PPIF, PPIH, PPIL3, PPM1A, PPM1M, PPOX, PPP1R12C, PPP1R9B, PPP2CA, PPP2R2A, PPP3CA, PPP4C, PPP4R2, PPP4R3A, PPP6R2, PPP6R3, PPTC7, PRC1, PRDM2, PREP, PREX1, PRKAA1, PRKACA, PRKACB, PRKCSH, PRKDC, PRKX, PRMT7, PRP4K, PRPF38A, PRR14, PSD4, PSIP1, PSMA1, PSMA3, PSMA4, PSMA6, PSMB4, PSMB7, PSMC4, PSMC6, PSMD1, PSMD12, PSMD13, PSMD2, PSME4, PSMG1, PSTPIP1, PTCD3, PTGES3, PTMA, PTPN12, PTPN18, PTPN2, PTPN22, PTPN23, PTPN4, PTPN7, PTPRE, PTPRJ, PTTG1, PTTG1IP, PUM1, PUS7L, PWWP2A, PXK, PXN, QKI, QSOX2, QTRT2, R3HDM1, RAB11FIP1, RAB11FIP4, RAB14, RAB18, RAB30, RAB3IP, RAB4B, RAB5IF, RAB8B, RABGAP1, RABGAP1L, RABGGTB, RABL3, RACK1, RAD23A, RAD52, RAD9A, RALGAPA2, RANBP2, RANBP3, RANBP9, RAP1GAP2, RASA1, RASGRP1, RASGRP2, RASSF4, RAVER1, RBIS, RBL1, RBL2, RBM22, RBM25, RBM33, RBM38, RBM39, RBM5, RBPJ, RCBTB2, RCE1, RCHY1, REC8, RELA, RELB, RELT, REPS1, RESF1, RETSAT, REX1BD, REXO2, RFC1, RFC5, RFFL, RFX2, RGL4, RGP1, RGS14, RGS3, RHOC, RHOT1, RHOT2, RIC1, RIC8A, RIGI, RINL, RIOK1, RIOK3, RIPK1, RIPOR1, RIPOR2, RLF, RMC1, RMND5B, RNASEH1, RNF10, RNF123, RNF181, RNF185, RNF19A, RNF216, RNF24, RNF4, RNPC3, ROCK1, ROGDI, RPAIN, RPGR, RPL17, RPL22L1, RPL28, RPL9, RPRD1A, RPS6KA3, RPS6KB1, RPTOR, RPUSD3, RRN3, RRP12, RSAD2, RSPH3, RSRC2, RSRP1, RSU1, RTCA, RTCB, RTEL1, RTN2, RTN4, RTTN, RUSC1, RWDD1, RWDD3, SACM1L, SAMD8, SAMD9L, SAMSN1, SANBR, SAP30BP, SAR1A, SARS1, SBDS, SBF2, SBNO1, SBNO2, SCAF11, SCAF4, SCAPER, SCARB2, SCARF1, SCML4, SDAD1, SDF2, SDHC, SEC11A, SEC14L1, SEC16A, SEC22C, SEC23B, SEC24B, SEC24C, SEC31A, SEC62, SEL1L, SELENOI, SELENOT, SEMA7A, SENP2, SENP5, SENP6, SENP7, SEPTIN6, SEPTIN9, SERGEF, SERINC3, SERPINA1, SETD1A, SETD2, SETD3, SETD4, SETD5, SETDB2, SF1, SF3B3, SFI1, SFPQ, SFT2D1, SFT2D2, SFXN1, SH2B1, SH2D3C, SH3BP1, SH3BP2, SH3BP5, SH3KBP1, SHC1, SHKBP1, SHPRH, SIGIRR, SIN3A, SIPA1L1, SIPA1L2, SIRPB1, SIRT2, SIRT5, SIRT6, SIRT7, SKIC3, SKP1, SLA, SLAMF7, SLC11A1, SLC12A2, SLC12A4, SLC12A6, SLC15A3, SLC25A13, SLC25A16, SLC25A26, SLC25A3, SLC25A33, SLC25A37, SLC26A11, SLC29A1, SLC33A1, SLC35B1, SLC35D1, SLC35H1, SLC36A4, SLC37A3, SLC38A1, SLC43A2, SLC44A2, SLC49A3, SLC4A7, SLC66A3, SLC6A6, SLC71A1, SLTM, SLX4, SMARCA5, SMARCC1, SMARCD3, SMC4, SMC5, SMCHD1, SMG1, SMPD4, SMYD2, SNAP23, SNIP1, SNW1, SNX13, SNX14, SNX19, SNX5, SNX9, SOAT1, SORL1, SOS1, SOS2, SP100, SP140, SPAG5, SPAG7, SPATA13, SPCS2, SPG11, SPG7, SPOPL, SPPL3, SPSB3, SPTAN1, SQSTM1, SRBD1, SREBF1, SREBF2, SREK1, SRI, SRP54, SRP68, SRPK1, SRPK2, SRRM1, SRRT, SRSF11, SRSF2, SRSF4, SRSF5, SRSF6, SS18, SS18L1, SSB, SSBP3, SSR2, ST3GAL6, ST6GALNAC4, ST8SIA4, STAG1, STAG2, STAMBPL1, STARD3NL, STAT1, STAT3, STAT5A, STING1, STIP1, STK10, STK16, STK4, STRAP, STRIP1, STRN3, STRN4, STX10, STX7, STXBP2, STXBP5, SUB1, SUCLG1, SUCO, SULT1A1, SUPT16H, SUPT20H, SUPT5H, SUPT6H, SUPT7L, SUPV3L1, SUZ12, SVIL, SYNE1, SYNE2, SYVN1, SZT2, TACC1, TAF1, TAF11, TAF1C, TAF2, TARBP2, TAX1BP1, TBC1D1, TBC1D10A, TBC1D15, TBC1D23, TBC1D5, TBCD, TBK1, TBL1X, TCAIM, TCEA2, TCERG1, TCF25, TCF4, TCFL5, TCIRG1, TCOF1, TCP1, TDP1, TENT2, TENT4B, TEP1, TEPSIN, TESK1, TESK2, TEX30, TFB2M, TFG, TFRC, THADA, THAP12, THEMIS2, THOC1, THOC2, TIAL1, TINF2, TLE3, TM7SF2, TM9SF2, TMEM116, TMEM131, TMEM131L, TMEM141, TMEM161B, TMEM183A, TMEM208, TMEM245, TMEM33, TMEM39A, TMEM71, TMEM80, TMEM91, TMEM94, TMEM9B, TMUB2, TNFAIP2, TNFRSF10A, TNIK, TNIP1, TNPO1, TNRC6A, TNRC6B, TNRC6C, TOM1, TOP2B, TOP3B, TOPBP1, TOR1AIP1, TOX4, TP53, TP53BP2, TPD52L2, TPK1, TPM2, TPP1, TPP2, TPR, TPRA1, TRA2A, TRABD, TRAF3IP3, TRAF4, TRAPPC13, TRAPPC6B, TRAPPC9, TRIM14, TRIM21, TRIM22, TRIM25, TRIM28, TRIM65, TRIP12, TRMT10B, TRMT2B, TRPT1, TSC22D2, TSLIG3C, TSN, TSPAN31, TSPAN32, TSTD2, TTC13, TTC19, TTC3, TTC31, TTC39C, TTC7A, TTI1, TTLL3, TTLL5, TUBA1B, TUBGCP6, TXNDC11, TXNDC17, TYK2, TYMP, TYROBP, TYW1, U2AF1, U2AF1L4, U2AF2, U2SURP, UBA3, UBAP2, UBE2D3, UBE2G1, UBE2Q2, UBE2V1, UBE3A, UBE3B, UBE3C, UBE3D, UBE4A, UBE4B, UBL7, UBN1, UBQLN1, UBR1, UBR2, UBR4, UBR5, UBXN1, UBXN11, UBXN4, UCKL1, UFC1, UFM1, UFSP2, UGCG, UIMC1, ULK3, UNC119, UNC13D, UNK, UPB1, UPF1, UPF3A, UQCRC1, URB2, URI1, USB1, USF1, USO1, USP11, USP14, USP16, USP19, USP24, USP25, USP3, USP30, USP32, USP34, USP37, USP38, USP39, USP53, USP7, USP8, USP9X, UTP15, UTP18, UTRN, VCF1, VCP, VCPKMT, VDAC3, VEGFB, VEZT, VIM, VNN2, VPS13C, VPS13D, VPS16, VPS26A, VPS28, VPS29, VPS33B, VPS36, VPS37B, VPS4B, VPS50, VPS8, VRK3, VTI1A, WAC, WAPL, WASF2, WASHC4, WBP1, WDFY3, WDR26, WDR33, WDR45B, WDR47, WDR6, WDR73, WDR75, WIPF1, WNK1, WRAP73, WRN, WRNIP1, WSB1, WWP1, XAB2, XIAP, XPC, XPNPEP1, XPO1, XPO4, XPOT, XRN1, XRN2, XRRA1, YAF2, YBX3, YDJC, YEATS2, YIPF1, YME1L1, YPEL5, YWHAE, YY1AP1, ZBP1, ZBTB17, ZBTB24, ZC3H11A, ZC3H14, ZC3H15, ZC3H18, ZC3H7A, ZCCHC8, ZDHHC13, ZDHHC18, ZDHHC5, ZEB2, ZFAND6, ZFAT, ZFP62, ZFPL1, ZFX, ZFYVE1, ZFYVE27, ZMYM2, ZMYM4, ZMYND8, ZNF107, ZNF160, ZNF254, ZNF266, ZNF276, ZNF280D, ZNF282, ZNF317, ZNF333, ZNF346, ZNF383, ZNF410, ZNF43, ZNF438, ZNF493, ZNF516, ZNF529, ZNF561, ZNF600, ZNF611, ZNF644, ZNF655, ZNF706, ZNF708, ZNF76, ZNF805, ZNF821, ZNF83, ZNFX1, ZSCAN25, ZSWIM6, ZSWIM8, ZYG11B, ZZEF1

Column: 41467_2025_56848_MOESM6_ESM.xlsx-Sheet1-Unnamed_1
Genes (1854): AAAS, AAMP, ABCA1, ABCD4, ABCF3, ABCG1, ABHD10, ABHD17A, ABHD2, ABHD4, ABHD5, ABI2, ABLIM1, ABTB1, ACAA1, ACAD8, ACADVL, ACER3, ACIN1, ACOT8, ACSL1, ACSL3, ACSL4, ACTR10, ACTR3, ACTR6, ADA, ADAM15, ADAM19, ADAM9, ADAP2, ADAT1, ADCY4, ADD1, ADGRE2, ADGRG3, ADIPOR2, ADNP, ADNP2, ADPGK, ADRM1, AFF1, AFG2B, AFTPH, AGO1, AGO2, AGO4, AHCTF1, AKAP11, AKAP13, AKAP8L, AKAP9, AKR1B1, AKT2, ALAS1, ALDH9A1, ALDOA, ALPK1, AMBRA1, AMPD2, ANAPC10, ANAPC11, ANKIB1, ANKRD13A, ANKRD13C, ANKRD13D, ANKRD36B, ANKRD36C, ANKRD42, ANKRD52, ANKS1A, ANKZF1, ANPEP, ANTXR2, ANXA2, ANXA7, AP1G1, AP1G2, AP2M1, AP3D1, AP5Z1, APEH, APEX1, APMAP, APOL1, APOL3, APP, APPL2, APTX, ARAP1, ARAP2, ARAP3, AREL1, ARFGAP2, ARFGEF2, ARFIP1, ARHGAP12, ARHGAP25, ARHGAP26, ARHGDIA, ARHGEF18, ARHGEF3, ARHGEF40, ARHGEF7, ARID1B, ARID3B, ARID4A, ARID5A, ARID5B, ARIH1, ARIH2, ARL16, ARL4A, ARMH3, ARPC3, ARRDC1, ARRDC3, ARRDC4, ASNS, ATAD2, ATG13, ATG16L1, ATG16L2, ATG2A, ATG2B, ATG4D, ATG7, ATG9A, ATOSA, ATOSB, ATP11A, ATP13A1, ATP13A3, ATP2C1, ATP5F1A, ATP5PB, ATP6V0A1, ATP6V1B2, ATP6V1D, ATP6V1H, ATP9B, ATPAF2, ATRIP, ATXN2, ATXN2L, AUP1, AZIN1, B4GALT4, BACC1, BACH2, BANP, BAP1, BAZ2A, BBS2, BBX, BCKDHA, BCKDK, BCLAF1, BCR, BECN1, BEST1, BEX4, BIN3, BIRC6, BLOC1S6, BLTP1, BLTP2, BMAL1, BMF, BMI1, BNIP1, BOD1, BPTF, BRAP, BRAT1, BRD10, BRD9, BRPF1, BSDC1, BTAF1, BTG3, BTRC, C19orf38, C1RL, C1orf35, C1orf52, C22orf39, C2CD5, C8orf76, CA4, CALCOCO1, CAMTA2, CAPRIN1, CARD19, CARS1, CARS2, CASC3, CASK, CASP2, CASP8, CAST, CBLB, CCAR2, CCDC134, CCDC142, CCDC159, CCDC174, CCDC57, CCDC66, CCDC88B, CCDC88C, CCL4, CCM2, CCNDBP1, CCNG1, CCNK, CCNL1, CCNT2, CCSAP, CCT2, CD164, CD247, CD28, CD3E, CD46, CD47, CD53, CD55, CD58, CD63, CD82, CD83, CDC123, CDC14A, CDC16, CDC27, CDC37, CDC42SE1, CDK11A, CDK16, CDK17, CDK19, CDK5RAP2, CDS2, CELF1, CELF2, CEMIP2, CENPC, CEP128, CEP135, CEP164, CEP250, CEP350, CEP97, CERS2, CERS4, CERS5, CFAP20, CFAP298, CFAP410, CFAP45, CFP, CHCHD7, CHD1, CHD4, CHD6, CHD7, CHFR, CHMP1A, CHTOP, CHUK, CIAO1, CIC, CIZ1, CLASP1, CLASP2, CLCC1, CLDND1, CLEC12A, CLEC16A, CLEC2D, CLEC7A, CLK1, CLK4, CLN3, CLTC, CMC2, CMTM5, CNBP, CNOT1, CNOT4, CNOT6, CNOT8, CNOT9, CNPPD1, CNPY4, CNTNAP3, CNTRL, CNTROB, COG1, COG5, COIL, COL6A2, COMMD2, COMMD3, COMMD7, COMTD1, COP1, COPB2, COPG1, COPS5, COQ8A, CORO7-PAM16, COX20, CPD, CPEB2, CPNE1, CPSF7, CPT1B, CRACR2A, CRBN, CRCP, CREBRF, CREM, CRNKL1, CRTC2, CRTC3, CRY1, CRY2, CSAD, CSE1L, CSF1, CSF2RA, CSGALNACT1, CSNK1D, CTBP2, CTC1, CTDP1, CTNNB1, CTU2, CUL2, CUL3, CUL5, CWC25, CXorf38, CXorf65, CYB5D1, CYP20A1, CYRIA, CYRIB, CYTH1, CYTH4, DALRD3, DAPK2, DBF4, DCAF11, DCAF13, DCAF15, DCAF17, DCAF8, DCLRE1C, DCP2, DCUN1D4, DDB1, DDB2, DDHD1, DDIT3, DDX17, DDX19A, DDX21, DDX27, DDX39A, DDX3X, DDX41, DDX42, DDX46, DDX47, DDX54, DDX55, DDX60L, DECR1, DEDD2, DEF8, DENND1A, DENND1C, DENND3, DENND4B, DENND4C, DENND5A, DENND6A, DEPDC5, DERL2, DGKA, DGKZ, DHPS, DHRS1, DHRS12, DHX29, DHX36, DHX37, DHX40, DHX57, DIABLO, DIP2B, DIS3L2, DLD, DLG1, DLST, DMTF1, DMXL1, DMXL2, DNAJA1, DNAJA3, DNAJC13, DNAJC2, DNAJC27, DNAJC8, DNAL1, DNM2, DNMT1, DNMT3A, DOCK11, DOCK2, DOCK5, DOCK8, DOK2, DOP1A, DOP1B, DORIP1, DPEP2, DPF2, DPP4, DPP8, DRG1, DRG2, DROSHA, DUS3L, DUSP22, DYNC1I2, DYSF, DZIP3, ECD, ECHDC1, ECI2, EDEM1, EDEM2, EDRF1, EFEMP2, EFR3A, EFTUD2, EGLN2, EHD1, EI24, EIF1, EIF2AK3, EIF2B5, EIF2S2, EIF3B, EIF3I, EIF3M, EIF4E, EIF4E2, EIF4G1, EIF5, ELAC2, ELMO2, ELMOD3, ELP1, ELP2, EML4, EMSY, ENTPD7, ENTR1, EP300, EPB41, EPC1, EPG5, EPN2, ERAP2, ERBIN, ERN1, ERO1B, ERVK3-1, ESCO1, ESYT2, ETF1, ETFA, ETNK1, EWSR1, EXOC3, EXOC3L1, EXOC7, EXOSC10, EXT2, EZH2, FADS3, FAM120A, FAM120B, FAM133B, FAM135A, FAM193B, FAM219B, FAM234A, FAM8A1, FAM91A1, FANCA, FAR1, FAS, FASTK, FASTKD1, FBXL20, FBXL5, FBXO21, FBXO22, FBXO3, FBXO7, FCHO1, FCHSD1, FCHSD2, FCRL1, FECH, FES, FGD3, FGGY, FGR, FHIP1B, FHOD1, FLII, FMNL1, FNDC3A, FNDC3B, FNTA, FOCAD, FPGS, FRY, FRYL, FTH1, FUBP1, FUS, FXR1, FYB1, FYCO1, FZR1, G3BP1, G3BP2, GABPB2, GAK, GALE, GALNT10, GALNT11, GALNT7, GAPDH, GAPVD1, GBF1, GBP2, GBP3, GBP5, GCC2, GCDH, GCN1, GET1, GET4, GFM1, GFM2, GGA2, GHRL, GINM1, GIPC1, GIT2, GK, GLE1, GLOD4, GLT1D1, GLYCTK, GLYR1, GMNN, GMPR2, GNB1, GNE, GNL3, GOLGA4, GOLGB1, GOLT1B, GORASP1, GPA33, GPAT4, GPBP1, GPR141, GPR155, GPS1, GRAMD1A, GRB10, GRHPR, GRK6, GSK3B, GTF2F1, GTF2H1, GTF2H2C, GTF3C1, GUCD1, GUF1, GUSB, GZF1, HAL, HARS2, HAT1, HAUS2, HBEGF, HBP1, HCFC1R1, HDAC10, HDAC5, HDAC7, HEATR3, HERC1, HERC3, HERC4, HERC5, HEXD, HGSNAT, HIP1R, HIPK1, HIPK2, HIPK3, HK1, HK2, HLA-B, HM13, HMBS, HMG20B, HMGB1, HMGCS1, HMGN1, HMGXB4, HNRNPC, HNRNPH1, HNRNPH3, HNRNPM, HPS1, HPS4, HPS5, HSD17B4, HSH2D, HSP90AB1, HSP90B1, HSPA14, HSPA9, HSPH1, HTT, HYCC2, IARS1, ICMT, IDH3A, IDI1, IFI44L, IFNGR1, IFRD1, IFT122, IGF1R, IGF2R, IKZF1, IKZF2, IL17RA, IL18RAP, IL1B, IL4R, IL6R, IL7R, ILF2, ILF3, ILK, ILKAP, IMMT, IMP4, IMPA1, ING4, INPP5K, INSIG1, INTS1, IPCEF1, IPO8, IPPK, IQCB1, IQCE, IQGAP2, IRAG2, IRAK4, IRF1, IRF3, IRF9, ISCU, ISG20, IST1, ISYNA1, ITFG2, ITGA5, ITGA6, ITGAL, ITGAX, ITGB1, ITGB2, ITGB3BP, ITGB7, ITIH4, ITPRID2, ITSN2, IVNS1ABP, JAML, JARID2, JKAMP, JMJD1C, JMJD7-PLA2G4B, JMJD8, KANSL1L, KANSL3, KAT6A, KAT6B, KAT7, KBTBD2, KCNJ15, KCTD20, KDM1B, KDM2A, KDM3A, KDM4C, KDM5B, KDM6A, KDM6B, KDM7A, KHDC4, KHDRBS1, KIAA0319L, KIAA1191, KIAA1328, KIF13B, KIF1B, KIF20B, KIF21B, KIF22, KIF5B, KIN, KLF6, KLHDC2, KLHDC4, KLHL2, KLHL21, KLHL8, KMT2C, KMT2D, KMT5C, KPNB1, KSR1, KTN1, LAMP1, LAMP2, LAMTOR3, LAMTOR5, LARP1B, LARP4, LBR, LCP2, LDAF1, LDLR, LEMD2, LETMD1, LGALS3BP, LIMK2, LIPN, LLGL2, LMBR1L, LMO2, LONP1, LPAR2, LPCAT4, LPIN2, LPP, LRBA, LRCH3, LRCH4, LRIG1, LRPPRC, LRRC40, LRRC41, LRRC57, LRRFIP1, LRRFIP2, LRRK1, LRRK2, LRSAM1, LRWD1, LSP1, LSR, LTBP4, LTN1, LUC7L, LUC7L3, LYPLA1, LYRM1, LYST, LZTFL1, M6PR, MACF1, MADD, MAEA, MAF1, MAN2A2, MAN2B1, MANBA, MAP2K1, MAP2K3, MAP2K7, MAP3K1, MAP3K4, MAP4K4, MAP7D1, MAPK12, MAPKBP1, MARCHF6, MARCHF7, MARF1, MAST3, MASTL, MAT2A, MATR3, MAVS, MBD1, MBD4, MBD6, MBOAT2, MBP, MBTPS1, MCCC1, MCEMP1, MCL1, MCM6, MCM9, MCOLN1, MCRS1, MDN1, MED12, MED17, MED23, MED25, MED30, MED6, MEGF6, MEI1, METTL14, METTL17, METTL22, METTL25B, METTL26, METTL3, MFAP3L, MFF, MFN1, MGA, MGAT5, MIB1, MIB2, MICAL1, MICAL2, MICU2, MIDN, MIER1, MIGA2, MINDY1, MINK1, MKNK2, MKRN1, MLH1, MLKL, MLLT10, MLXIP, MMS19, MNMIP1, MOB3A, MOB4, MON2, MOV10, MPDU1, MPHOSPH9, MPI, MPPE1, MPRIP, MR1, MRM3, MRNIP, MRPL20, MRPL47, MRPL52, MRPL55, MRPS18A, MRPS22, MTCH1, MTDH, MTERF4, MTG1, MTMR10, MTMR12, MTMR14, MTMR2, MTMR3, MTO1, MTOR, MTR, MX2, MYCBP2, MYNN, MYO15B, MYO1F, MYO9A, MYO9B, N4BP1, N4BP2, N4BP2L2, NAA20, NAA25, NAA35, NABP1, NAGK, NAMPT, NAP1L4, NAPRT, NARF, NARS1, NARS2, NAT9, NBAS, NBN, NBR1, NCAPD3, NCF2, NCF4, NCOA1, NCOA2, NCOA5, NCOR1, NCOR2, NDC1, NDE1, NDEL1, NDUFA10, NDUFA7, NDUFAF6, NDUFAF7, NDUFB8, NDUFS3, NDUFV1, NECAP2, NEDD1, NEK7, NELFCD, NEMF, NEURL4, NFATC2, NFE2, NFKB1, NFKB2, NFKBID, NFKBIZ, NFRKB, NFYC, NGDN, NGLY1, NIN, NINJ1, NIPBL, NKG7, NKTR, NLRC5, NLRP1, NME6, NME8, NOC2L, NOL10, NOL4L, NOL8, NOL9, NONO, NOP16, NOP58, NOSIP, NPAT, NPEPL1, NPEPPS, NPRL2, NR1D2, NR2C1, NR4A2, NR4A3, NRDE2, NSD1, NSD2, NSMAF, NSMF, NSUN2, NT5C, NT5C2, NTMT1, NUB1, NUBP1, NUDT5, NUP133, NUP153, NUP155, NUP160, NUP188, NUP50, NUP54, NUP58, NUP85, NUP88, NUP98, NUSAP1, NXF1, OASL, OCIAD2, ODF2L, OFD1, OGA, OGDH, OGT, OPA1, OPRL1, OPTN, ORC2, ORC3, OSBP, OSBPL3, OSBPL8, OSBPL9, OSGEP, OTUB1, OTUD3, OTUD6B, OXR1, P4HA1, PABPC1L, PACRGL, PACSIN2, PAF1, PAFAH1B1, PAFAH2, PAK1, PAN2, PANK4, PAQR3, PAQR6, PARK7, PARP14, PARP8, PATL2, PAXBP1, PBRM1, PCID2, PCIF1, PCM1, PCMT1, PCNP, PCNX1, PCNX2, PCNX3, PCSK7, PCYT1A, PDCD10, PDE7A, PDHA1, PDHB, PDLIM7, PDPR, PDS5B, PDSS1, PDXDC1, PDXK, PDZD11, PEDS1, PELI1, PER1, PEX1, PEX14, PEX3, PFDN1, PFDN5, PFKFB3, PGBD3, PGD, PHF10, PHF11, PHF12, PHF14, PHF20, PHF20L1, PHF3, PHIP, PHKG2, PHTF2, PHYKPL, PI4KA, PI4KB, PIBF1, PICALM, PIGO, PIGQ, PIK3AP1, PIK3C2A, PIK3R5, PIK3R6, PIKFYVE, PIN4, PINK1, PIP4P1, PIP5K1A, PISD, PITPNM1, PKD2, PKN2, PLAC8, PLB1, PLCD1, PLCG1, PLCG2, PLEKHM2, PLEKHO2, PLK3, PLPP5, PLRG1, PLXNC1, PMM1, PMM2, PMPCA, PMPCB, PNISR, PNP, PNPLA2, PNPLA8, POC1B, POC5, POFUT2, POGLUT1, POGZ, POLB, POLD1, POLDIP3, POLG, POLK, POLL, POLM, POLR1B, POLR2A, POLR2B, POLR2J3, POLR3D, POMP, POMZP3, POU2F1, PPA2, PPFIBP2, PPHLN1, PPIF, PPIH, PPIL3, PPM1A, PPM1M, PPOX, PPP1R12C, PPP1R9B, PPP2CA, PPP2R2A, PPP3CA, PPP4C, PPP4R2, PPP4R3A, PPP6R2, PPP6R3, PPTC7, PRC1, PRDM2, PREP, PREX1, PRKAA1, PRKACA, PRKACB, PRKCSH, PRKDC, PRKX, PRMT7, PRP4K, PRPF38A, PRR14, PRRC2B, PSD4, PSIP1, PSMA1, PSMA3, PSMA4, PSMA6, PSMB4, PSMB7, PSMC4, PSMC6, PSMD1, PSMD12, PSMD13, PSMD2, PSME4, PSMG1, PSTPIP1, PTCD3, PTGES3, PTMA, PTPN12, PTPN18, PTPN2, PTPN22, PTPN23, PTPN4, PTPN7, PTPRE, PTPRJ, PTTG1, PTTG1IP, PUM1, PUS7L, PWWP2A, PXK, PXN, QKI, QSOX2, QTRT2, R3HDM1, RAB11FIP1, RAB11FIP4, RAB14, RAB18, RAB30, RAB3IP, RAB4B, RAB5IF, RAB8B, RABGAP1, RABGAP1L, RABGGTB, RABL3, RACK1, RAD23A, RAD52, RAD9A, RALGAPA2, RANBP2, RANBP3, RANBP9, RAP1GAP2, RASA1, RASGRP1, RASGRP2, RASSF4, RAVER1, RBIS, RBL1, RBL2, RBM22, RBM25, RBM33, RBM38, RBM39, RBM5, RBPJ, RCBTB2, RCE1, RCHY1, REC8, RELA, RELB, RELT, REPS1, RESF1, RETSAT, REX1BD, REXO2, RFC1, RFC5, RFFL, RFX2, RGL4, RGP1, RGS14, RGS3, RHOC, RHOT1, RHOT2, RIC1, RIC8A, RIGI, RINL, RIOK1, RIOK3, RIPK1, RIPOR1, RIPOR2, RLF, RMC1, RMND5B, RNASEH1, RNF10, RNF123, RNF181, RNF185, RNF19A, RNF216, RNF24, RNF4, RNPC3, ROCK1, ROGDI, RPAIN, RPGR, RPL17, RPL22L1, RPL28, RPL9, RPRD1A, RPS6KA3, RPS6KB1, RPTOR, RPUSD3, RRN3, RRP12, RSAD2, RSPH3, RSRC2, RSRP1, RSU1, RTCA, RTCB, RTEL1, RTN2, RTN4, RTTN, RUSC1, RWDD1, RWDD3, SACM1L, SAMD8, SAMD9L, SAMSN1, SANBR, SAP30BP, SAR1A, SBDS, SBF2, SBNO1, SBNO2, SCAF11, SCAF4, SCAPER, SCARB2, SCARF1, SCML4, SCNM1, SDAD1, SDF2, SDHC, SEC11A, SEC14L1, SEC16A, SEC22C, SEC23B, SEC24B, SEC24C, SEC31A, SEC62, SEL1L, SELENOI, SELENOT, SEMA7A, SENP2, SENP5, SENP6, SENP7, SEPTIN6, SEPTIN9, SERGEF, SERINC3, SERPINA1, SETD1A, SETD2, SETD3, SETD4, SETD5, SETDB2, SF1, SF3B3, SFI1, SFPQ, SFT2D1, SFT2D2, SFXN1, SH2B1, SH2D3C, SH3BP1, SH3BP2, SH3BP5, SH3KBP1, SHC1, SHKBP1, SHPRH, SIGIRR, SIN3A, SIPA1L1, SIPA1L2, SIRPB1, SIRT2, SIRT5, SIRT6, SIRT7, SKIC3, SKP1, SLA, SLAMF7, SLC11A1, SLC12A2, SLC12A4, SLC12A6, SLC15A3, SLC25A13, SLC25A16, SLC25A26, SLC25A3, SLC25A33, SLC25A37, SLC26A11, SLC29A1, SLC33A1, SLC35B1, SLC35D1, SLC35H1, SLC36A4, SLC37A3, SLC38A1, SLC43A2, SLC44A2, SLC49A3, SLC4A7, SLC66A3, SLC6A6, SLC71A1, SLTM, SLX4, SMARCA5, SMARCC1, SMARCD3, SMC4, SMC5, SMCHD1, SMG1, SMPD4, SMYD2, SNAP23, SNIP1, SNW1, SNX13, SNX14, SNX19, SNX5, SNX9, SOAT1, SOD2, SORL1, SOS1, SOS2, SP100, SP140, SPAG5, SPAG7, SPATA13, SPCS2, SPG11, SPG7, SPOPL, SPPL3, SPSB3, SPTAN1, SQSTM1, SRBD1, SREBF1, SREBF2, SREK1, SRI, SRP54, SRP68, SRPK1, SRPK2, SRRM1, SRRT, SRSF11, SRSF2, SRSF4, SRSF5, SRSF6, SS18, SS18L1, SSB, SSBP3, SSR2, ST3GAL6, ST6GALNAC4, ST8SIA4, STAG1, STAG2, STAMBPL1, STARD3NL, STAT1, STAT3, STAT5A, STING1, STIP1, STK10, STK16, STK4, STRAP, STRIP1, STRN3, STRN4, STX10, STX7, STXBP2, STXBP5, SUB1, SUCLG1, SUCO, SULT1A1, SUPT16H, SUPT20H, SUPT5H, SUPT6H, SUPT7L, SUPV3L1, SUZ12, SVIL, SYNE1, SYNE2, SYNRG, SYVN1, SZT2, TACC1, TAF1, TAF11, TAF1C, TAF2, TARBP2, TAX1BP1, TBC1D1, TBC1D10A, TBC1D15, TBC1D23, TBC1D5, TBCD, TBCE, TBK1, TBL1X, TCAIM, TCEA2, TCERG1, TCF25, TCF4, TCFL5, TCIRG1, TCOF1, TCP1, TDP1, TENT2, TENT4B, TEP1, TEPSIN, TESK1, TESK2, TEX30, TFB2M, TFG, TFRC, THADA, THAP12, THEMIS2, THOC1, THOC2, TIAL1, TINF2, TLE3, TM7SF2, TM9SF2, TMEM116, TMEM131, TMEM131L, TMEM141, TMEM161B, TMEM183A, TMEM208, TMEM245, TMEM33, TMEM39A, TMEM71, TMEM80, TMEM91, TMEM94, TMEM9B, TMUB2, TNFAIP2, TNFRSF10A, TNIK, TNIP1, TNPO1, TNRC6A, TNRC6B, TNRC6C, TOM1, TOP2B, TOP3B, TOPBP1, TOR1AIP1, TOX4, TP53, TP53BP2, TPD52L2, TPK1, TPM2, TPP1, TPP2, TPR, TPRA1, TRA2A, TRABD, TRAF3IP3, TRAF4, TRAPPC13, TRAPPC6B, TRAPPC9, TRIM14, TRIM21, TRIM22, TRIM25, TRIM28, TRIM65, TRIP12, TRMT10B, TRMT2B, TRPT1, TSC22D2, TSLIG3C, TSN, TSPAN31, TSPAN32, TSTD2, TTC13, TTC19, TTC3, TTC31, TTC39C, TTC7A, TTI1, TTLL3, TTLL5, TUBA1B, TUBGCP6, TXNDC11, TXNDC17, TYK2, TYMP, TYROBP, TYW1, U2AF1, U2AF1L4, U2AF2, U2SURP, UBA3, UBAP2, UBE2D3, UBE2G1, UBE2Q2, UBE2V1, UBE3A, UBE3B, UBE3C, UBE3D, UBE4A, UBE4B, UBL7, UBN1, UBQLN1, UBR1, UBR2, UBR4, UBR5, UBXN1, UBXN11, UBXN4, UCKL1, UFC1, UFM1, UFSP2, UGCG, UIMC1, ULK3, UNC119, UNC13D, UNK, UPB1, UPF1, UPF3A, UQCRC1, URB2, URI1, USB1, USF1, USO1, USP11, USP14, USP16, USP19, USP24, USP25, USP3, USP30, USP32, USP34, USP37, USP38, USP39, USP53, USP7, USP8, USP9X, UTP15, UTP18, UTRN, VCF1, VCP, VCPKMT, VDAC3, VEGFB, VEZT, VIM, VNN2, VPS13C, VPS13D, VPS16, VPS26A, VPS28, VPS29, VPS33B, VPS36, VPS37B, VPS4B, VPS50, VPS8, VRK3, VTI1A, WAC, WAPL, WASF2, WASHC4, WBP1, WDFY3, WDR26, WDR33, WDR45B, WDR47, WDR6, WDR73, WDR75, WIPF1, WNK1, WRAP73, WRN, WRNIP1, WSB1, WWP1, XAB2, XIAP, XPC, XPNPEP1, XPO1, XPO4, XPOT, XRN1, XRN2, XRRA1, YAF2, YBX3, YDJC, YEATS2, YIPF1, YME1L1, YPEL5, YWHAE, YY1AP1, ZBP1, ZBTB17, ZBTB24, ZC3H11A, ZC3H14, ZC3H15, ZC3H18, ZC3H7A, ZCCHC8, ZDHHC13, ZDHHC18, ZDHHC5, ZEB2, ZFAND6, ZFAT, ZFP62, ZFPL1, ZFX, ZFYVE1, ZFYVE27, ZMYM2, ZMYM4, ZMYND8, ZNF107, ZNF160, ZNF254, ZNF266, ZNF276, ZNF280D, ZNF282, ZNF317, ZNF333, ZNF33B, ZNF346, ZNF383, ZNF410, ZNF43, ZNF438, ZNF493, ZNF516, ZNF529, ZNF561, ZNF600, ZNF611, ZNF644, ZNF655, ZNF706, ZNF708, ZNF76, ZNF805, ZNF821, ZNF83, ZNFX1, ZSCAN25, ZSWIM6, ZSWIM8, ZYG11B, ZZEF1
